Paper: PMC8933915 (part 6 of 7)
Source: Rummagene, which extracts columns of genes from supplementary tables. Genes are given as human symbols even where the study used another organism, and not in the table's order.

Column: 12935_2022_2542_MOESM7_ESM.xlsx-unique_genes_MDA_MET_vs_MDA_CTR-Unnamed_10
Genes (425): CYSRT1 KCNQ5 ADAT1 POLR3H RAB28 ZNF724 RHOBTB2 LINGO1 POP4 ZNF222 PRIMPOL INTS5 FGF8 MALT1 POLR3B TFIP11 SLC27A3 PPP1R10 APC ZNF223 ALG1L2 TFAM SLC9A2 LRRC37A ALG6 CRYGS SSTR3 FERRY3 EEF2KMT PCNT THEM4 FLRT2 CCNF LYPD4 ZNF470 PSPC1 SLC38A4 SLC35A5 ZNF43 RTKN2 KIN ATMIN CALHM5 SYNM ASNSD1 NKX6-2 CD3E TSEN2 THADA ADGRD1 MAX ZNF195 ZNF613 TAS2R31 U2AF2 ZNF37A ZNF101 MCM9 FAIM ADAMTS12 FAM86B1 RNF40 SRSF1 SMARCAD1 ZSCAN32 ZNF595 ZNF12 GPR75 H2AC25 WDR37 WDR74 RIOX1 KIF24 LTO1 XRCC2 MCAT SCYL3 TPTE HSF2BP SF1 ZNF789 GNRH1 STK38 SLC25A44 TRIM21 LANCL2 ZNF354C STIM2 OIP5 OGFOD1 MKKS EXOSC2 NCOA5 TAS2R50 DBF4 ZSCAN5A HAP1 COA7 WASHC5 CTDSP1 TM4SF19 MSGN1 DCLRE1C STARD7 DGCR8 QRICH2 DNAH5 CHTF8 HCCS CBX6 TRAK2 UTP14A ZNF486 NXF1 KIDINS220 ZNF737 ZNF75D ZNF845 SGTA HYLS1 CPTP CTAGE8 ZFP30 NIPAL1 NAT1 ANKRD26 MOCS3 ZNF708 HIBADH L3MBTL2 DBR1 RGPD4 SLC35E3 CUL5 LSG1 TMEM217 DEPDC4 ERCC6L SETX TM2D2 DDX17 MMACHC MRM2 PIBF1 ZNF75A ZNF502 URB2 IL9R SRRD ALDH1A2 ALG2 TAF6L RIBC2 MRFAP1L1 ZNF776 LGALS2 VANGL1 TRPM7 TIMM10 GDPGP1 ZBTB24 CIAPIN1 ERCC6L2 MFAP3 CCNY NAA40 ANKRD52 REXO4 WDR3 ARHGAP31 CYS1 ADAMTS4 NOP58 MGST1 NIFK PPP2R1B GPR52 TECPR2 FAM135A AQP2 RRS1 ANKRD36C CYP2R1 GCC2 DHRSX YAE1 ZMYM1 DPY19L3 ANHX SETMAR MTRFR B3GALT6 UTP23 PADI6 MON1A KCNMB3 ZNF611 GINS3 UTP20 TOE1 C2CD3 SMG8 LMO2 ZNF253 NPAT ANKRD16 WDR73 TRIM26 CCNE2 MSH2 AP5M1 RIPK1 ZFP82 ELP6 ROCK2 CEP72 CHAMP1 DEFB113 SLC27A4 ZNF804A BLTP2 RRP36 CTPS1 SLC35C1 NOL11 ZNF138 ZNF518B EIF5 ZNF208 SAMD9 RAD54L TBC1D24 SFXN5 UTP4 ZNF841 AIMP2 SMURF2 ZNF780B CHAC1 THAP11 VAPB OBSCN RFXAP BRCA2 PHF23 ZNF665 WDCP BRF1 ZNF480 PRICKLE1 PIGW MRPL1 SNAI2 ORC6 HRCT1 PRMT7 NCLN CTDSPL GOLGA1 CSK LRIF1 ERGIC1 KIR2DL4 EDNRB LAIR2 CCDC18 ZNF681 UBXN8 SLC38A12 NPIPA1 ZNF100 TTBK1 UNC50 CENPQ SLC25A26 DISP1 SH3BP5L UMPS PRPF40B HGH1 ALG5 ERG PYCR3 TIPIN TLE1 C1QTNF3 THAP7 SETD1A LYSMD4 HAUS6 HNRNPM NOL6 DCP1B SPDL1 HOXB7 CFAP73 SLC30A6 TADA2A ZNF557 PCARE ZNF71 PHAF1 NDOR1 GXYLT1 ADGRV1 LEFTY2 ZNF239 MYL1 ZNF439 SLC45A4 MTBP CDC6 KAZN ZNF268 ZNF626 PDPR SLC25A24 NDC1 CYREN ZNF200 CHAF1A PROSER1 ZNF829 SF3B4 HEATR5A NAALADL1 MRPS7 CHRNA4 ZNF415 NRP1 DOLK TPH1 ZNF85 LACTB2 ZFP69B TGS1 CASP8AP2 EIF3J PKD2 FOXRED2 ADORA2B TRAM2 PRMT6 C6orf62 EXO1 GTPBP10 TMEM209 CLN6 MRPL15 TRMT6 AFG3L2 CARD6 TARDBP SPC25 CCDC150 TRIM27 ZNF552 PLAC8L1 KRT7 ISLR RARS1 TUBB4B WDR5B ELAC1 ZNF35 SURF2 SKA3 PDGFC NOL9 SRSF6 NKAPD1 EME2 KIFBP POLR1A IMP3 POLA2 ZNF302 CDC7 MOB3A ZC3H4 MRPS18B PTRH2 SMIM12 BRCC3 C3orf62 C19orf47 CTDP1 FAM111A RNF25 NOP14 TBCC AMIGO2 FLYWCH1 RGPD3 GEN1 ZNF512B CENPO RAD51 C18orf54 SH2D4A PRKAB1 KLHDC4 COL11A2 ZNF587B ZNF587 ZNF17 ZNF782 CENPN MTFR1 SPRTN ZNF736 GINS1 GRWD1 MSH6 MRTO4 TRAPPC10 URM1 EDEM3 GTF2H3 ZNF92 ZNF367 CENPE EFCAB5 PTER BAG1

Column: 12935_2022_2542_MOESM7_ESM.xlsx-unique_genes_MDA_MET_vs_MDA_CTR-SAM
Genes (244): DLG4 BIRC3 SP110 JARID2 REL TP53INP1 MBNL2 FBXO8 PNPLA7 YOD1 FBLN5 STK17A INSIG1 KYAT1 SPRY2 SSPN IFIH1 C6orf136 PSMC6 CREM LDOC1 KLHL15 TM7SF3 RYBP IRF1 PLA2G4A ARL5B RORA BCL3 NUAK2 NOL4L RPL22L1 TGOLN2 DDTL B4GALT3 GATA2 SERPINB9 CD276 TIFA TTC39B SLC11A2 CACNB4 BHLHE41 CUX1 CIB1 SERTAD2 SIX1 ACSS2 MEF2D CNOT8 LIPG KLF3 GABARAPL2 OGA CDKN1B SH3RF2 ROPN1L PCGF1 FHIP1A H1-10 PRTG FAM8A1 DNAJC7 TRAPPC4 BCAT2 CSF2 NUP210 MXI1 CPEB2 TOMM7 ARHGAP17 GRPR GRAMD1B QPCTL ZNF143 WFDC2 DBP PITPNM2 GAB2 LDLR APOBEC3D MID2 FBXL5 GCOM1 LEPR CELF2 GRAMD1C BEX5 CLK1 FIGN DGKD HCFC1R1 CD55 ITGA5 NRP2 PSMB9 PPARGC1A GABBR1 CIRSR TRIQK EFNA1 DLC1 ZBED11 ARG2 ALDOC MYLIP ETS2 ERICH2 HBEGF PHF21A PER3 RSRP1 GADD45B OSBPL6 ACOT13 UGCG MIEN1 CLK3 LPCAT4 AHR RAB11FIP5 HINT3 ARLN ATP13A3 ZBTB20 MOGS RPS3A PLEKHM3 F11R RARB GNAZ CISH DHRS1 CHRM3 BSDC1 CHMP1B TGFBR3 CSNK1E SCAMP1 POLR3D KLHL36 MYEF2 WDSUB1 CRY2 MIDN DENND3 VAPA RFPL4AL1 GALNT3 NAP1L1 POU2F1 GBP2 HDAC5 TEF KLHL24 CERCAM VPS8 RPL7A POLR1H KLF9 THRAP3 PDE4D SNX33 FEZ2 SACK1B DDT VAT1 TIAL1 C1orf52 CSF1 TIPARP SEC61G SPIDR RBFOX3 BMP2 PPARG AMN1 RPS25 FURIN TTC23 CHD2 CAMLG RPL36A HNRNPK MPZL2 WDTC1 FAH RBM7 MIIP MPST CA9 DEPDC7 ARPC3 BET1 RAP2C PPP1R3B GPCPD1 NR4A1 WBP2 C9orf72 MLXIP SRPX TMEM53 BTN3A2 R3HDM2 NFYA PIM3 SQSTM1 SIK1 POGZ USP3 OTUD1 LGALSL RUNX2 ANKZF1 BCKDHA C12orf76 ARL6IP5 CEBPB NNMT NAV1 COX7B DRAM2 LRRC75B TSC22D2 BLOC1S1 PAPSS1 CORO2A STARD4 TRAF3IP2 NIPSNAP1 RFPL4A TPD52L1 ACSF2 RTN2 JAG1 S100A3 TNFRSF11A KDM5C ATF7 RBM26 TMEM167B PLAC1 PDGFA

Column: 12935_2022_2542_MOESM7_ESM.xlsx-unique_genes_MDA_MET_vs_MDA_CTR-Unnamed_31
Genes (183): CAVIN2 MRPL1 TM4SF19 NDUFA10 CCNE2 ALG1L2 CPTP EPC2 SLC35E3 ZNF587B STARD7 WDCP VANGL1 ZC3HAV1 ZNF780A SETX NKAPD1 ZNF35 PHF23 ZNF502 PRMT6 NIFK MTFR1 RAB28 BAGE NCOA5 ZNF782 ZNF354C ADGRD1 TIPIN ZNF845 MGST1 PTER SPRTN ROCK2 PRIMPOL RIF1 NOL11 TBX2 VAPB ORC6 CENPE NOP58 LACTB2 SLC30A6 ZNF559-ZNF177 RBAK ZNF75D MRFAP1L1 HNRNPM PIGW ZNF780B SLC45A4 TOE1 DCLRE1C RNF220 PKD2 ASNSD1 ZNF724 ZNF480 GDPGP1 GCC2 AP5M1 ZNF92 ATRIP RIPK1 ZNF75A DCP1B BRCA1 DOLK ZNF114 SF3B4 PGBD2 ZNF12 ZNF367 LGALS2 ATPSCKMT NOL9 TRAM2 EIF5 SACS COA7 CTPS1 ZNF43 THAP11 LANCL2 PPP1R10 THAP5 CHAMP1 TARDBP SMARCAD1 HGH1 ZNF681 UMPS TAS2R50 TRAPPC10 NRP1 EXOSC2 ZNF223 TRIM27 TRMT6 PDF CCDC150 SRSF1 ARHGAP31 CSK C6orf62 RIBC2 TRAK2 MRM2 SPC25 SETMAR TADA2A ZNF302 TM2D2 POLR1A POLR3B MKKS ZNF37A KCNQ5 INTS5 ZC3H4 NPAT ZSCAN32 SLC25A24 XRCC2 CENPO ANKRD36C CWF19L1 WDR5B ARHGEF39 PDPR ZNF530 AGGF1 PTRH2 SETD1A C3orf62 ERG ZNF85 THAP7 MRPL15 CYSRT1 ZNF195 NSRP1 SKA3 ZNF253 NIPAL1 YAE1 AIMP2 FOXRED2 UTP4 CCNF POLR3H GPR52 ZNF804A GINS3 PRIM1 CTAGE8 ZNF100 NOP56 CYP2R1 CENPN IMP3 HYLS1 NUP62 LSG1 ZNF268 DGCR8 PRKACB ZNF239 ZFP82 THEM4 NOL6 ADAMTS12 FAM111A SNAI2 FAIM ZNF776 EED ZNF71 CLP1 ALG6 ZNF708

Column: 12935_2022_2542_MOESM7_ESM.xlsx-unique_genes_MDA_GS_vs_MDA_CTR-TAC
Genes (602): ABRAXAS1 IFT172 CCNT1 ADAM17 IDH3G OGFOD3 BECN1 ALPK2 RABL2A NFE2L1 PROSER2 RAI14 PARP8 HEXIM2 SLC25A39 DUSP3 CHRNB1 KATNB1 TCEA1 ARHGAP42 SUN1 PTK6 DNPH1 ZNF33B FTH1 SDSL BIK TMEM51 SPC24 ZNF593 ETV7 TMEM87A DOK4 AMIGO2 GPR65 RGS14 TOM1 USP4 ARFGAP2 CMKLR2 ARMC6 DET1 PPA2 NUMA1 RHOBTB3 WDR36 DBN1 VHL TMEM92 CTNNB1 SLC25A26 ACP1 PANX1 CHIC2 KIF5B STXBP3 GRAMD4 SSR4 ASAH2B MMP3 S100A2 FHIP1B IL4R LGALS8 NRP1 RNF19A GPR32 STYK1 SLC20A2 ACOX1 RBM3 CFAP251 ZSCAN30 HERC1 PPIB MRPL48 ECM1 SPOCK1 TMEM268 ZBTB2 NT5C ZCCHC7 HSPA13 SH2D2A NUCB1 ARL16 THBS1 C16orf46 TCN2 ZNF562 GTPBP2 EIF4EBP1 IPO5 MPI LCN2 ARL6IP4 FAU HEXA DELE1 TMCO6 TJP2 CACNA2D4 PDXK C6orf89 MFAP3 ADGRG2 COQ4 TGFBI KRTAP4-11 MAP9 RNF41 SUMF1 ATG14 BCKDHB RIMOC1 KRTAP2-3 TMEM184A APOC1 SEC61A1 SRP72 RWDD2B MB21D2 WDR54 RPS6KA4 CEACAM1 NRBF2 NAGS TMEM43 TGM2 EIF3G CYB561D2 SLC35D4 VGLL3 ATP6V1D ARNT LYRM2 NR3C1 DNAJC14 ZNF160 EPS15 USP36 EPCAM CYP11A1 TPRA1 ZNF394 CPA4 NAXE PLCG2 RNF31 HMOX1 DKK1 ETV3 PPTC7 TREM1 PARP3 PRXL2B PHPT1 TYW1 LAGE3 ZNF473 TAGLN TNFRSF9 SEC13 CPED1 KLF2 SNAPIN RUSC2 PDK1 LAPTM5 RPL19 RPUSD4 CFAP45 POLE4 GALE VEZT LNPEP KRTAP2-4 LAMP1 DUSP11 CTSE GPAT2 SELENOM YIPF2 PXMP4 MAGEA10 MYCBPAP SLC35F6 ACBD3 TRUB2 JDP2 EVA1A MAVS SLC22A15 AARS1 WDR19 RINL HSD17B8 CDT1 RSPRY1 GBP3 TGFA PLCXD1 MKX COLGALT1 DHX40 PIGM INHBE RNF141 VPS35 NOB1 AKR7A2 MTHFSD ZFAND2A MAP2K7 HK2 PBRM1 PNMA1 DENND2B DEAF1 SH3RF1 GLYCTK QSOX1 MYO1B CCDC85B ZNF414 CTSZ TSNAX FOXP1 RPS28 SUMF2 RPGRIP1L SF3B2 ZNF528 SMUG1 BCKDK CCNL2 MAN2C1 ZNF76 ZNF655 RIMKLB CYTH1 PACSIN2 GGA2 CDKL5 POLD2 MCCC2 DDOST DMAP1 SEL1L MFSD8 MRPS27 IL7R ATF6B MTHFD2 SCD5 RCAN1 MAFK SPCS3 STK40 SLC25A45 USP11 PXDN DHX8 TMEM185B DNAJB11 RNF126 KRABD4 UBE3C FICD POLR3E CD24 OSBPL9 CENATAC INHBA ESS2 ZNF664 LZTFL1 ACY1 RMP64 ZBTB3 NOTCH2 ZNF326 IPO4 PMVK CD44 EIF3F TSPAN1 PREB DDX6 ORMDL2 TUFT1 ARHGEF18 NMRAL1 CCND1 HDAC11 KIF13B TMEM39A ADAM15 PARD6A CYB561 AKR1C2 MED29 B4GALT2 HSPBP1 CGB7 HAS2 MACROH2A1 PPP1R2 VDR ATXN1 MRPL24 YDJC ESM1 SELL CALR FSD1L CA5A SLC25A36 MAF1 PDCD6 TAX1BP3 MRPS24 GALK2 MELTF P3H4 RFTN1 OSTC CLCN7 ID2 CHMP3 GNG12 CLN6 PER2 ENC1 KAZN PPP1CB MSRB2 STK16 SFXN2 SLC25A11 ADAMTS17 ALOX5AP RABL2B TSPAN31 SELENOS COG6 RNF181 AURKAIP1 SH3BP5 CDK10 HAPLN3 ZNF335 ANXA4 CREBL2 TAOK3 DCAF4 TRPC4AP PGPEP1 DGKA RAP2B CHCHD2 ABLIM1 OSBP2 TRIM4 NABP1 MTHFR MAP3K12 CTSC MRNIP FSTL3 FAXDC2 SEC63 CCDC50 MLX POLDIP3 FKBP10 CCDC88B CLIC4 PPP2R1A EPHA4 ME3 SERP1 CDK5RAP3 EIF2A GTF2H1 PLEKHF1 MKRN2 NKX2-5 LETMD1 ZDHHC17 GMPPB C2orf42 CGB8 RNF20 BNIP3 TMEM260 LIN37 SNAPC2 WSB2 CHST3 AHNAK RNF113A PTEN IFT140 TAF5L TTPAL IKBKB AK2 KRTAP4-8 SEC61B LTBR DCP1A SSR1 PYCR1 GK KCNK3 RGL2 MTIF2 P4HB ING3 ZNF512 ACP2 OSBPL8 CD164 PQBP1 DERL3 HAPSTR1 SELENOK NSUN3 C1orf198 PLPP4 GNPDA1 CCL28 LIMS1 TAF10 C5orf22 RAB36 PRKRA FANCI FPGS GSTZ1 UBE3B DDRGK1 NEMP2 TRAF1 TPCN1 SPX GGT1 GPT2 SLC4A5 CDC42EP3 ADAMTS9 AGMAT C18orf32 MRPL54 PRKCA GRB10 CARS1 USP34 RNF144B TPD52L2 ICE2 POU2F3 KCNK15 PEF1 TNPO1 POGLUT1 SNX12 CEBPG PDIA3 NBPF15 AVEN STARD3 SYBU EDEM1 GPS1 CDC42SE1 TAGLN2 WARS2 SESN2 DOCK10 POU2F2 NOP9 KITLG ASL ESYT2 DGUOK ANKRD1 TTC31 QTRT1 SEMA3C LMAN2 TMEM116 DSG2 GPS2 MRPL57 HINT2 SCAF11 BCL7B TP53 NOL6 PPDPF ALDH16A1 HIBADH MAMDC2 MOK NMNAT2 FAM120AOS CALB1 RAP1GAP2 CLDN1 NEK7 FBXW11 RAB2B KLHL18 HCLS1 PRDM11 SURF4 MAN2B2 MRPL9 SPSB1 NMD3 SLC35B1 LRRC46 NECTIN3 LONP1 HSPA6 SUN3 MAGT1 SEMA4C FSCN1 FYN DLST FAM86B2 TOP3A TUBB6 CIRBP IFRD2 PJA2 RAD9A EIPR1 ARL2BP CCDC74B DMKN ZNF574 IVD ABCD4 EXOSC5 INSYN2B RANBP2 TRIM2 FIBP MRPL21 DCLK1 CLIC3 MFAP2 ICAM2 GMPPA ACOT2 ATP1A3 ZNF419 TMEM234 CDC42 NFRKB IGFBP3 TALDO1 MMP19 ZHX2 HP1BP3 ROMO1 ECE1 WLS GALT METTL1 LYRM7 CDKN1C F2RL2 RNASEH2C CSF2RA GLTP FAM13B YAP1 GNGT2 APEH DPPA3 ID3 DNAJB5 ABHD14A DRG1 RAD52 GPR183 STRIP2 CALCA ADAMTS6 TBC1D2 POLR2I HERC3 MRPL4 FERMT3 MNMIP1 NUCB2 NUBP1

Column: 12935_2022_2542_MOESM7_ESM.xlsx-unique_genes_MDA_GS_vs_MDA_CTR-Unnamed_10
Genes (524): NQO2 MGST2 CREBBP REPS1 NPRL3 FZD6 CISD1 GTSE1 ADAMTS3 GPC3 CCDC77 VAV3 GULP1 ANKRD13C FZD3 ACAT2 WWC2 NLGN2 MSMO1 PRKDC FBXL17 TNRC6A KLHDC3 EIF4ENIF1 SCD CELSR2 NHLRC2 SPA17 FAT1 WEE1 TBCK NIF3L1 KCTD3 EMP2 FDFT1 PPP2R5A GMNN ARFGEF1 FAM24B ZNF507 PIK3R4 PM20D2 KLHL23 MTERF3 CCDC146 WNK1 RPAP3 NEUROD1 AGAP6 ITFG1 FAABTP MTCL2 AFG2B CENPF MYH15 BAZ1A ETFDH TMEM131 R3HDM2 METTL4 DCAKD MCM8 PARN TADA2B KAT2A NCOA2 CES1 TIMM50 SMNDC1 COL12A1 ZCCHC2 TUT4 ALG8 HOXD3 GALNT5 NFIC DEPDC1 SMC5 CHRNB4 CRYZ MINPP1 H2AC14 SMC4 ZNF514 ZFAND4 MYCBP2 GLCCI1 ZBED8 TTYH3 INTS6L MAP4 CCNB2 RUMY2 NTAQ1 WWP1 CALML4 STK3 EME1 ARID4B ATXN2 NFATC3 CNTRL PSMA4 KIF18B PTPRF INTS2 PTPN3 H1-2 CPLANE1 TMEM126A ERBIN C20orf96 EXOSC9 USP28 NUP133 ONECUT1 TMOD1 TRMT61B KAT2B NFIB ANLN GNL2 SMARCA5 SRSF11 TAF15 GALNT7 ORC3 ERMARD RIDA CHD1 HCFC1 NUDT5 RMI1 TRIM33 PRSS12 MAP2K5 SNRPG ETNK2 CEP192 GPR157 H2BC3 UBR3 DDX46 PRPF8 SPRR1A SCAF4 LCOR EIF5B NFIA KIF1B BCORL1 GRPR CDC14B STEAP1 HLTF UBE2V2 ADORA1 PHIP ATP11C VCL WASF1 PLK1 DNAJC21 LRBA BCOR PLCE1 PIGU TERF1 HNRNPA2B1 KIF14 MAMLD1 KIF20B PACS1 TMSB15A GTPBP4 PITRM1 MFAP1 MYB AURKA OGA ZMYM4 ACSL3 LEO1 PRRT1 FADS2 LONRF1 BCL9 RNF111 GLS R3HDM1 CMTM8 SLC16A10 TENT4A CEP63 PPARGC1B C10orf88 THRA PDS5A NDUFAF5 PLXDC2 SIX4 ZC3H14 NDUFB9 EIF3F ATP2B4 GPR135 PPP2R5D ARV1 GLI3 ACYP1 RAB23 GKAP1 ANP32D COL1A1 GXYLT2 ATP23 RBPMS2 MAP7D3 RBM24 TIMM23 CHD8 HMGCR TRAPPC11 LMBR1 LST1 CRY1 ELP1 PSME4 PARP14 GAPVD1 TSPO ACSM1 CFAP298 TRIM47 IDI1 BMS1 ZDHHC6 DEFA3 AGL SAMD1 EEIG2 EIF2AK4 DDHD1 SAMM50 BHMT STRN3 NEK2 TBC1D1 INSIG1 WFDC13 PCDH11X ROBO1 PSMD3 SDHA TBC1D2B PPIAL4F PRKD1 NSD1 MSL1 MAP3K1 SAP30L MRGPRD H2BC13 GPRIN1 RUMY1 SLFN13 UGT8 VSIG1 ANKRD17 CDCA3 TTPA SNAP25 ZNF385A ZFR RTTN KIF21A NIPBL PRP4K P3H2 CYP51A1 MAP3K4 EXT1 RALGPS2 KMT2C SRGAP3 MRPS9 KCNIP3 MRPL36 PDSS2 HMGB3 ZNF618 LPIN1 FAM91A1 TRAPPC8 EPB41L2 E2F2 IRF6 EXPH5 H2BC11 USP46 TAF2 HMGCS1 GPR137 TMEM68 RUMY3 DOCK1 CDC42BPA PPP5C PSMD7 DYNAP CPAP DCAF6 SNRNP40 CHUK HAT1 DRAM2 PALLD CDC26 HNRNPU CCNB1 KMT2B PDCD2L PXK TMEM165 DTNA ALG13 H2AC13 RRM2B CALHM2 REP15 BPTF OFD1 SPART RDH10 DTL PITX2 PTBP2 HMGB2 STAU2 ZNRF1 APLP1 SREBF1 DHX15 ACACA DHCR7 LEMD3 NR2C2 ENG SFTPA1 PPIAL4A GTF3C1 CYP39A1 TLE3 FSIP1 CACHD1 C5orf34 MRPL13 SCMH1 VPS45 RCN2 ITGB3BP PAK2 SQLE H2BC9 FASN RHOT1 QSER1 CSE1L RPS4Y1 FBH1 FOXM1 KRTAP5-5 PDE4A PARP4 SLC35A4 KTN1 APEX2 PARP9 NPIPA3 HSPA4L AR OMA1 ZNF652 ABCB10 MANEA H3C1 XRCC5 RAD51C EML6 POMT2 INPP5F ARID4A LSM14A USP24 IQCH NCAPG2 AP3B1 DROSHA HTT AEBP2 H3C15 DIAPH1 EZH2 TARBP1 MTOR CHORDC1 CDK2 STRADB PSRC1 GSK3B RBM14 DPYSL2 TBC1D12 INTS13 PRR23C MSANTD2 SLCO4C1 OXR1 GAB1 LEF1 ATN1 DCLRE1B NUP205 UBR5 DYNC2H1 R3HCC1L BCL9L SVOP MYBL1 H4C3 JPH1 PLK4 C2orf69 SEC16A VRK1 ENTREP3 DLGAP5 ATP11A ZNF106 SHPRH ACOT13 ATP5MF PTPRG HPS3 GPSM2 NFYB ZNF644 PATL1 DCAF10 NEIL3 SLC46A3 ZNF462 MORC2 UBR1 DNAAF5 HMMR EEF1AKMT2 KIF23 FAM117B CHST4 RPS6KA1 GUCY1B1 EFR3A CCSER2 PAK1 DET1 GIN1 LRRC37B BRINP1 PRR4 PANK2 TUBGCP4 TTC32 MELK NUDT6 STRAP PGC UTP18 CARD10 DEPDC1B FCHSD2 TRA2B MAML1 USP34 CUBN SEC24A FIGN CHD7 CEP350 CEP78 BPGM KIAA1328 AVL9 C6orf136 ABHD16B CDK5RAP2 PKN2 ORM2 PPP3CB GYG2 CMIP CCDC83 GTF2F2 GCA LRP6 CKS2 ZDHHC14 PRRC2A SNRNP200 SAFB2 BCLAF1 ROCK1 DPM3 GDPD1 TCF4 TPX2 ZCCHC14 RCC2 ZMYM2 TMC4 SPAG5 ITPRID2 SETD2 UTRN

Column: 12935_2022_2542_MOESM7_ESM.xlsx-unique_genes_MDA_GS_vs_MDA_CTR-SAM
Genes (939): CLMB ZBTB2 KATNB1 DNAJB11 HSPA1A CPED1 GRK6 NBPF19 PEX10 TMEM106C RMP64 LAT2 PIGM TNPO1 DFFA DMKN TUBB3 CD68 NDUFC1 MAP1B TALDO1 MAGEA10 ARHGEF18 HINT2 CTSZ CAPZA2 ADAMTS17 TCEA1 SDF4 SELL AHNAK MB21D2 CSF2RA MYEOV UBE2J1 EDEM1 EIF3F C1orf50 SDF2L1 ACBD3 ASAH2B IGFBP1 SLC12A8 TPD52 TMED5 LIMS1 THBS1 PMVK SLC1A3 CLN6 WDFY1 PXMP4 IFT43 TMED8 SPOUT1 RNF4 ZNF574 CLK2 GTF2H1 MICAL1 TMED9 UPF1 SYS1 PARD6A PPA2 TYW1 NDUFAF3 ZNF562 TBC1D23 ZNF503 PRKAR1A RNASEH2C POR RPS2 ARMCX5 NIPA1 STRIP2 PXDN MGAT1 NOB1 ECM1 UBA52 ZNF674 EID3 USP36 DRG1 SNAPC2 SELENOM DYRK4 PGRMC1 MCRIP1 TMEM182 SYT1 YTHDC1 TRAF1 COQ4 TFE3 NSMCE1 EMC4 KDM5A DNM2 KRTAP2-3 CRABP2 RNF31 MED19 ZFAND2A GTPBP2 ZSCAN21 CCND1 CLIC3 PRKCH BID VCF1 CTSC ICE2 TREM1 IFT140 TIMM8A VDR ZFYVE26 VIM PJA2 AGMAT CHID1 MNMIP1 FICD MELTF CORO1B SMUG1 ASL FBXW10 USP15 NUMA1 FTH1 MDM2 RPLP0 UTP25 POLR3E PLLP PCK2 CPA4 TMEM41B GPS1 ALDH16A1 EIF3D NECTIN3 ZNF136 MRPL30 CGB8 F2RL2 ARFGAP2 RPS27L AKAP1 DAGLB DDRGK1 ZHX2 RIMOC1 KISS1 CYTH1 SLC25A39 PPP2R1A RAD9A DEPDC5 HAPSTR1 ARMC6 GP1BB DDX41 EPCAM EXOSC5 LCN2 RUBCN CYP11A1 GLB1L3 ELOB CASP9 SPRING1 THOC6 DAPK3 RPL7A PLCXD1 ZNF76 MRPS27 EIF4EBP1 APLP2 PDK1 FAM86B2 RPL32 SPRR2A ZFPL1 KRABD4 RETREG3 MMP19 RAB6A VGLL3 ALG1 HYCC1 USP34 PACSIN2 RAD52 CSKMT MAN2B2 NBPF15 ADAMTS9 APPL1 CCDC85B CDKL5 DCAF4 PLRG1 GDAP1 DDX6 MXD1 GPR183 NEU1 PROSER2 PRMT5 OSTC SLC35F6 HSBP1 PGK1 RNPEP NEMP2 NME1 POU2F2 GPX1 PGPEP1 ANKRD37 INHBE NOL6 RNF141 URGCP SLC48A1 TBC1D22A IVD DNAJC24 SFI1 ABCC5 HDAC9 UBE2D4 ANKRD1 APEH TRIM2 YIPF2 RABGGTA UNC45A EML2 HMOX1 MRNIP CHST11 ZNF326 TENT5C MMP3 UCP2 HMBS ACY1 TP53 CHCHD2 AGTRAP INO80B SLAMF7 MDK ABCB8 FPGS ABCD4 CDK2AP1 RNF181 LYRM2 ETV3 SLC35B1 ATP6V1G1 MOK SLC25A36 ICAM2 L3MBTL2 CDT1 RPUSD4 ZNF394 FKBP15 WARS2 ANXA4 SFXN2 SUMF1 BLOC1S3 NHEJ1 RPS28 NKX2-5 RAB33B SAMD4A INSYN2B IFT172 SLC35D4 TPD52L2 TMSB10 CLP1 SF3B1 SLC16A1 P3H4 CFAP299 STK16 RPS6KA4 CD2BP2 SEC61B SQOR S100A16 ZNF267 CNP SLC25A45 TSTD2 PEF1 PARP8 DEAF1 SEMA3C MRPL9 TMCO6 MRPL54 CHRNB1 MTHFSD OGFOD3 MED29 GPR65 CFAP251 TIRAP DHX40 IKZF5 GALK2 HDAC11 HYOU1 ABRAXAS1 ALDH6A1 CRISPLD2 KDM5B RABAC1 RFTN1 MRPS11 GSTM3 RNF144B MTHFR NR3C1 MAPK6 ID1 YIPF4 ANOS1 FBXW11 SNX12 GSS NFIX EPHA4 CCHCR1 RWDD2B DDI2 GUSB RGL2 TOM1L1 ZNF414 DGKA MTIF2 KRTAP4-7 RPL13 TMEM87A SDSL ALDH3B1 LZTFL1 CGB5 MACROH2A1 ERAP1 RBM19 PRKCA SGK3 SLC22A15 SPSB1 ATOSB RIMKLB CD24 TRUB2 ARL2BP STARD3 IL7R INTS11 EEF1B2 MRPL57 SLC39A11 AKR7A2 CPPED1 FANCI SCN9A ADAMTS6 AIP ESM1 TMEM184A CRIPT YDJC NSUN3 SCAND1 UBE3C PABIR3 ALOX5AP MDM4 RAB36 TMED4 TMEM234 XPO4 RNH1 CASD1 ABHD2 CALCA CDC42EP3 AKAP10 NT5C NIBAN1 LAMP3 ZCCHC7 TGM2 BCKDHB IFRD2 PFN1 JDP2 NSUN4 SHMT2 DLST TSPAN5 UBE2D3 CLIC2 MKRN2 MCCC2 RFNG STAG2 MKX LAGE3 FAM13B IGFBPL1 KRTAP2-4 ZNF473 KCNK15 ADAM17 CLIC4 OAZ1 LINS1 TGFA ATG14 PANX1 SPCS3 MSTO1 MAP3K12 C5orf24 ZNF333 DERL3 PLEKHB2 FOSL2 ST8SIA2 GALT DBN1 GGT1 LAMTOR1 FAU MYO9B ASNS SEC23B ADRB2 TMED7-TICAM2 ING3 FERMT3 TRPC4AP ACBD4 GGA2 NSF RNF20 TUSC2 FN3KRP ZNF721 SLFN5 CCDC80 EIF2B2 LTB4R APOC1 CARS1 ETHE1 SLC43A1 TPRA1 FNDC3B CEBPG HSPA1B SH3BP5 C2orf42 HSPA6 UBE2B HP1BP3 ENTPD5 ORMDL2 ATP13A3 IDH3G RNF113A S100A2 RCAN1 HERC3 MAP4K4 CDC42 ADCY7 PLCG2 GPNMB PTEN ZNF655 DUSP11 DKK1 PBRM1 CCNT1 NKIRAS2 SPOCK1 FSTL3 CGB2 SNAPC5 SERP1 POGLUT1 ZNF335 TSPAN31 HRH1 SERPINB7 RRP7A SRPK1 USP11 TOP3A NMRAL1 ZNF512 CDK10 TTC31 SELENOS PHPT1 RBM12 PDCD6 AARS1 MAGT1 PLD6 NBN DERL2 FBXL2 WDR73 WDR36 MPI C2orf68 RGPD6 TAF10 FKBP10 CRCP HAS2 BNIP3 NOG CAV1 LIN37 SLC25A26 FAM120AOS MTHFD1L PLEKHF1 TMEM268 NLE1 HDAC6 TGFBI MRPL48 PIGL ID2 UBE3B BET1L DDX54 NEK7 UBC QTRT1 CLDN1 TRAPPC5 TAGLN ATXN1 NUBP1 SLC4A5 HEXA MOB3A NT5C3A GPT2 ARHGEF9 ATF6 PRKRA ZNF18 DUSP3 IGFBP3 TAF5L WDR19 EEF2 ANKRD11 CCL28 LONP1 TMEM141 COLGALT1 PQBP1 DNAJB5 CALM1 CCDC174 ZC3H8 ZNF664 DNPH1 CPNE5 ESYT2 FSCN1 CYB561D2 GNPDA1 SLC43A3 SCD5 ANXA1 MAEA CENATAC HK2 MED22 KRTAP4-8 RNF41 NRP1 ZHX3 DNAJC14 LNPEP MRPS24 MAFK PLSCR3 LAPTM5 TRIML2 ARL16 ID3 HLA-F SF3B2 DUSP14 IL4R GSTT2 TMEM116 NUP160 PTPRE ABLIM1 CHST10 SETD7 CETN2 TCAIM ACP1 RAP2B WLS SPC24 SNX1 RBM3 OSBP2 ZDHHC17 METTL1 CREBL2 BECN1 IVNS1ABP NDUFV1 RGPD8 AUNIP GOLT1B KCNQ3 DNAJC10 EXOC7 RBFA STOML2 HERC1 ATP6V1D RGS14 CDC42SE1 TMEM92 HLA-C CHST3 ABCA7 SUN3 PER2 UBXN1 PARM1 SHC1 VPS37C CYB561 MOSPD2 SERPINB1 HOXB9 NAXE RHOBTB3 AP5S1 CORO1A ANKUB1 TSNAX PLTP MFSD8 ZFAT LMAN2 CXXC5 B4GALT2 ARHGAP40 OSGIN1 ZNF593 EVA1A SH3RF1 HSPA13 ETS1 CA5B TTPAL ACP2 KITLG IL2RB CA5A RAB27A NOTCH2 MSRB2 CLPB POLD2 DNASE1L1 HCLS1 DCLK1 POLE4 MESD FIBP ZNF358 TK1 FRMD6 PPP1CB RSPRY1 GLTP IMP4 BIK MYL9 RNASEH2A C6orf132 PPIB BORCS8 ARL6IP4 CHIC2 RABL2A AP4M1 RTL8B LCA5L HGS TNFRSF12A LETMD1 RAB2B MYO1B C1orf198 RANBP2 STYK1 CCDC122 ESS2 HIBADH GLYCTK TNFRSF9 UBE2E2 CALR RPLP2 CLU AMOTL2 FHIP1B BZW1 CLCN7 UGP2 CHMP3 MAMDC2 FOXP1 TUFT1 APP CCDC9 SLC2A1 CLMP ADAM15 CD22 ALS2 KAZN POLDIP3 ADK NELFE AK2 TMEM263 GNG12 REPIN1 SMAD7 ANKRD42 TAGLN2 ITPA NMD3 INHBA HSD17B8 DSP CCL20 PRDX4 HEXIM1 SELENOW DDOST SEC13 GPAT2 IPO4 GPR101 LGMN TPCN1 NFE2L1 SH3BGRL3 DET1 ENSA ZNF84 DOCK10 RPL19 SELENBP1 MAF1 QSOX1 PREB GPR171 TMEM39A UGDH STK40 TCN2 SH3TC2 SURF4 KAT5 TMEM185B PKIG EIF2A CTNNB1 CIRBP DRC8 RASL11A INO80C PAIP2 CD164 ATF7IP TSSK3 TUBE1 VEZT AREG ECE1 LTBR GTPBP1 GRAMD4 CKAP4 MFAP3 ALG5 STXBP3 CDK5RAP3 SLC20A2 TSPAN1 WDR54 BCKDK ZMAT3 RAI14 DBNL OSBPL9 GMPPA PTPRJ DNAJC11 MAVS ROMO1 FAM174B PTK6 AVEN MAN2C1 PRXL2B MRPL49 DCP1A ACOX1 PNKP MCAM AKAP17A DOK4 TOM1 PNMA1 WSB1 GOLGA4 GMPPB AOX1 OSBPL8 IPO5 CCDC50 MRPL21 NAPA CDK4 GPD2 DPP7 HAPLN3 STUB1 EFR3B SLC25A11 HSPBP1 NOP10 GNGT2 PSEN1 FYN RPS9 MTHFD2 VPS72 ADM ZNF678 ZNF419 CEACAM1 CASP8 TMEM67 SLU7 EIPR1 EIF3G CREB1 WDFY3 TMEM230 GOSR2 TBC1D2 GPS2 C1QTNF6 NUCB2 KCNK3 VPS11 TMEM51 GPI PRKCE PSMD2 GSTZ1 SRGN PDXK ENC1 PPP1R2 DMAP1 TMEM260 TMEM106A C18orf32 AURKAIP1 STK36 TAOK3 DHX8 VPS35 BMPER CYTH2 ALPK2 RBM10 MRPL4 TMEM50B TPI1 SEL1L TRIM5 CHURC1 COG6 KIAA0513 MLX BAMBI FAXDC2 USP4 NAGS FKBP1A TJP2 ADGRG2 TAX1BP3 BOLA2B

Column: 12935_2022_2542_MOESM7_ESM.xlsx-unique_genes_MDA_GS_vs_MDA_CTR-Unnamed_30
Genes (719): ANKRD17 MRPS9 DHX15 TENT4A ADORA1 ARID4B ROCK1 SHPRH TBP ATXN2 ENG CAPN2 ALG9 MPZL2 MSMO1 ARV1 GPR63 PTTG1 NPIPA7 VPS54 TAF2 RBM25 UBE2L3 SEC24A ITGB3BP ATP23 LRBA NCAPG2 BPGM AGAP6 H3C1 KCTD3 GLIS2 AS3MT SAFB EXOSC9 EDC4 QRICH1 CENATAC CHAF1A MYO5A SEC16A AGPAT1 DCAF10 ZDHHC3 STRN3 RBM45 UBE4B MYB ROBO1 CHD7 DPM3 NDUFAF5 DIAPH1 RCN2 SNRNP200 FANCM SMC5 CHKA CCNB2 ATP2B4 SLC22A5 JPH1 ZCCHC14 MCM6 NIPBL KAT2B SIX4 CUBN WASF1 POM121 TCERG1 FAT1 BCORL1 LCOR UBR3 DET1 ONECUT1 TAS2R19 IARS2 RMI1 SUZ12 TMEM68 RHOT1 ACYP1 NFIB ZMYM4 SC5D UBE2V2 LRP8 ELP1 SCAF4 CDCA2 FOXM1 TNRC6A SACK1D TMEM126A SMARCC2 UBN1 BRAF LRRIQ3 SREBF2 GPR137 SAMD1 DYNC2H1 MAP3K1 KIF14 WNK1 TRMU MYH15 HMMR HLTF NLGN2 DENND2A PDE4A FBH1 CNOT11 PHF2 TMEM94 PPP2R5D GSK3B RUMY2 DDHD1 MACF1 CACHD1 RBPMS2 BMS1 SMC4 SQLE C6orf136 ANP32E UBR5 CISD1 PPP5C PDCD2L SBNO1 CCNB1 GKAP1 DNM1 DNTTIP2 ZDHHC6 DOCK1 SF1 RUMY1 USP28 H2AC13 PTPRG PRCC ARFGEF1 ORC3 ELMOD3 ELOC DMXL2 OXR1 CDC42BPA TBCK WWP1 HMGCS1 CCDC146 SPART LYN NUP155 ASF1A EXT1 ENTREP3 MS4A4E ARID4A BUB1B HAT1 LRRCC1 KIF23 MRPL36 TRIP11 DYNAP EIF5B GAB1 LRRC37A3 PRP4K H2AC17 POLE R3HDM1 UNC50 LCAT TARBP1 H2AC15 AEBP2 ADGRL1 PPP6R3 PRPF8 PSMD3 MLLT11 WWC2 HMGN5 TMEM184B RUMY4 CKS2 CRLF3 CUL1 SNRPG RUVBL1 KIF1B VWA8 MTERF3 LEO1 MTOR E2F5 GTPBP4 SETD2 PTBP2 H3C15 PPP2R5A BAZ2A SNRNP40 TAF15 TIMM23 GPR3 TIMM50 MYCBP2 MSL1 USP34 GTF2F2 STAU2 CHRNB4 EIF4E SOS1 SAP30L MFAP1 H1-2 NUP214 CCT6A FRA10AC1 GUCY1B1 AP3B1 CCSER2 RBM12B KLHL23 NUF2 CCNK PCNA NFIC MYSM1 TMEM138 ESF1 PARP9 APBB2 EXOSC10 MAP3K4 C5orf34 A2ML1 R3HCC1L ANGPTL2 USP9X SLC6A8 TAS2R46 C10orf88 EPB41 RAD21 PLK1 KIAA1958 PARN ZCCHC2 CEP78 GPSM2 CCDC7 ATP11C SMIM8 CRYZ MTCL2 SRSF2 POM121C RTF1 H2AC19 PLCE1 VPS13A IDI1 KIF18B CSE1L SPTBN1 ADAMTSL5 SLC12A2 PHF20L1 KIF15 RTTN LEF1 KIAA1328 NUDT6 CCDC138 KMT2C SLC39A10 KRTAP5-11 CDK5RAP2 DROSHA DCLRE1B ZFR KTN1 TK2 C18orf54 SNAPC1 INTS6L RIPOR1 TBC1D31 QSER1 MYBL1 CCDC77 NUP133 E2F2 ATP11B SPAST SMARCA5 FIGN ZNG1F NUP205 ZFAND4 ARHGEF10 EFR3A VRK1 TRAPPC11 MRPL13 KPNB1 TMEM245 TASOR PRRC2A RBM14 SAMM50 PPWD1 HPS3 INSIG1 SCD AGAP5 TOP2B ECHDC1 GXYLT2 CDKN3 TRAPPC8 AGL REV3L BCOR EZH2 DLGAP5 RAD51C SELENOO NEIL3 TLE3 SLC35A4 BAZ1A LRRC37A TBC1D12 ZNF507 RPGR ZNF385A KIF20B NFATC3 MALSU1 PCNX3 DHRS13 NCOA6 SLC27A4 NFIA STRAP CKAP5 POMZP3 PRPF39 ZNF106 ZNF618 PDE8A ANAPC7 DNAJC21 ATN1 PPARGC1B ZBED8 CEP350 CCNA2 STEAP1 ATXN7 RBM24 STK3 FAABTP ZNF462 HSDL2 SMNDC1 CTR9 MINK1 CENPC ANP32D ATP5MF KNTC1 ANKRD36 ABHD17B DNAAF5 NTAQ1 FBXL17 HSPE1 MAPK9 AGAP9 H2AC14 PIK3R4 ACSM1 DHX9 EEF1AKMT2 GIN1 C2orf69 NEK2 CHD8 INTS2 GMNN NQO2 POMT2 EEIG2 H2BC13 CFAP298 ETNK2 RUMY3 GDPD1 ERBIN TTPA RTKN2 ZNRF1 H2AC16 MICU1 PPP3CB HMGB3 FCHSD2 SENP3 STAT3 PTPRF CHD1 SPA17 MSANTD2 UTRN FNTB RAB23 ZNF138 SLFN13 SYNE2 VPS45 ANLN GTSE1 ZDHHC14 GGCT TMEM108 CHRNA5 SNRPD1 ASH1L PACS1 MCM8 PKN2 MASTL GALNT5 H2BC9 CSF1 BKGD CEP192 ALG8 CHORDC1 PARP4 UTP18 RXYLT1 RFX7 TP53TG3B H2BC11 H4C2 AURKA GRIK4 DDX46 AFG2B PARP14 UBR1 HTT KMT2B MTRF1L INTS9 LRRC10 PTPN3 CDCA3 KIF21A NUDCD1 EP400 GNPAT HCFC1 LEMD3 ATP11A CMIP CMC2 KAT2A CREBBP CHUK EIF4A3 PRRT1 ZNF652 TUT4 PSME4 LRRC37B CUL3 CCDC34 NDC80 TPX2 ATP1B3 NPIPB8 NSD1 CPLANE1 GAPVD1 PABPC4 MBOAT1 TIMM21 NSUN7 CDK2 PIK3R3 HOXD3 FASN OFD1 BRD10 THUMPD3 SLAIN2 RIC8B NHLRC2 RIDA OR10P1 ZNF644 GPR135 SCMH1 FBN1 MELK TTC27 PARG BCL9L SCRN3 TUBGCP4 HADH PAK1 SLC25A13 PDS5A LRP6 BIRC6 RARG PM20D2 FOXJ2 SAR1B SUPT6H USP46 BLMH SRSF4 GLS LONRF1 CYP51A1 PHIP PSMA4 TRIM33 PXK TTC32 STXBP5 SPAG1 NKRF EME1 CNTRL THOC2 OMA1 P3H2 OGA TMEM265 FDFT1 NPRL3 ATRNL1 PPRC1 DHCR7 CD2AP HMGB2 BCL3 MINPP1 XRCC5 TMEM165 ZNF197 ZC3H14 ITPRID2 ACACA MAP2K5 SAFB2 AHCTF1 SDHA PSMD7 SERTAD4 ZNF514 TRA2B NREP GALNT7 UBP1 CENPF EP300 TBC1D1 MYH10 RNF111 SON SCAI DEPDC1 CYP39A1 PATL1 NCOA2 ABCE1 LSM14A DRAM2 EFCAB14 STRADB HSPA4L HNRNPU PIGU FZD6 ACSL3 HNRNPA2B1 USP14 ILF2 MED13 KLHDC3 NFYB SLC35F5 PPP1R12A EMP2 AMD1 SLC27A5 CDCA8 HNRNPD EPB41L2 PITRM1 GCA ACOT13 TMEM131 DICER1 FAM117B ATP10D IFT81 FMC1-LUC7L2 UCHL5 MMS22L MANEA USP24 SKP2 SRSF11 TTYH3 CMTM8 H2AC11 MAML1 SLCO4C1 SREBF1 ANKRD13C PPIL4 AVL9 OXCT2 NIF3L1 FADS2 MKI67 SLC25A27 GRPR ABCB10 CEP55 CPAP FASTKD3 PLK4 KRTAP5-5 BPTF IRF6 ZNF385B DCAKD NMU FRRS1 TIAL1 H4C3 PSMD1 GLI3 SMC2 SLC35B3 PHLPP2 HABP4 DCLRE1A ZMYM2 PITX2 DCAF6 TRMT61B RGPD3 ARHGAP11B SLC30A9 MAP7D3 KDM1A CEP63 ADNP ZBTB10 CEP76 GTF2E2 CDC14B UGT8 COL12A1 FZD3 LMBRD2 MAGEA9B INTS13 TMSB15A WEE1 NR2C2 PAK2 PRKDC H2BC3 EXPH5 ITFG1 EIF2AK4 NEMF C20orf96 CRY1 SLC2A12 CDC25B REPS1 PALLD BCLAF1 ALMS1 INPP5F TOMM70 POLA1 PRSS12 TMEM184C RPAP3 SPAG5 METTL4 COL1A1

Column: 12935_2022_2542_MOESM8_ESM.xlsx-2-DG_MET_GS-Unnamed_13
Caption: 6c. The gene lists are present in Additional file 7: Table S2, Additional file **8**  Additional file 8: Table S3. Lists of intersected DEGs in MCF-7 cell line determined by TAC or SAM and displayed in Venn diagram (fold changes of ± twofold; p-value < 0.05)
Genes (7): S100A7A S100A9 S100A8 ADORA1 PTPRG S100A7 TEX14

Column: 12935_2022_2542_MOESM8_ESM.xlsx-2-DG_MET_GS-Unnamed_41
Genes (5): CFB S100A8 S100A7 TEX14 S100A9

Column: 12935_2022_2542_MOESM8_ESM.xlsx-MET_GS-TAC
Genes (86): ATF4 JMY ACSL1 BAIAP2L1 NIBAN1 SLC6A9 SQSTM1 KDM5B EDA2R TPCN1 DDIT4 MXI1 CDKN1A VEGFA TTC39B GABARAPL1 EID3 GPNMB YPEL2 CALCOCO1 PHGDH ASS1 CREBRF ABCA12 ABCC3 DTNA IL17RE DYRK1B HERPUD1 ASNS ZFAND1 MAP1B PSAT1 GDF15 R3HDM2 C14orf132 HDAC5 PARP8 ZNF277 CHAC1 RAP1GAP BGN PLEKHG1 ULBP1 CYP1A1 EPHA4 NR1D1 FAM171B YPEL5 RHOQ RRAGD AKR1C1 PNRC1 ERICH2 CREB5 CLIC4 BTG2 CD55 SLC25A27 KDM7A PER3 SLC7A11 SPRY1 CDKL2 TP53INP1 HMOX1 AKR1C2 NIPAL2 ABRAXAS1 SLC43A1 PCK2 UBE2H KLHL36 CDON DDIT3 SESN2 KLF7 LETMD1 TCP11L2 LCP1 PRSS8 ATXN1 STC2 PCDH1 PTCH1 NUPR1

Column: 12935_2022_2542_MOESM8_ESM.xlsx-MET_GS-Unnamed_10
Genes (28): BIRC5 H4C3 NMU SNRNP25 FAABTP PCDH19 KIF14 RUMY2 DEPDC1 CRY1 NT5DC2 DLGAP5 CLSPN BRINP3 TIMM50 RUMY3 KIF20A GAL MMP16 NR4A3 TRMU RUMY1 FEN1 SKP2 MCM10 RUMY4 SPAG5 HMMR

Column: 12935_2022_2542_MOESM8_ESM.xlsx-MET_GS-SAM
Genes (68): SLC43A1 EPHA4 LETMD1 JMY ATF4 GPNMB ASS1 SLC7A11 SLC6A9 HDAC5 GDF15 CREBRF SLC48A1 DDIT3 ABCC3 DDIT4 ABRAXAS1 KLF7 MAP1B ERN1 RHOQ PCK2 ME1 EDA2R TMPRSS13 EIF4A2 PRSS8 ZNF277 HERPUD1 PER3 PSAT1 RAP1GAP PHGDH DYRK1B PNRC1 HMOX1 NUPR1 BAIAP2L1 DTNA GABARAPL1 CD55 EID3 VEGFA RRAGD ULBP1 CYP1A1 CHAC1 YPEL2 CEP57 AKR1C3 CLGN CCNB1IP1 CSKMT ASNS CORO2A ZFAND1 TP53INP1 NR1D1 CREB5 CLIC4 SEL1L3 SPRY1 KDM5B ATXN1 TRIM4 NPC2 PTCH1 AKR1C1

Column: 12935_2022_2542_MOESM8_ESM.xlsx-MET_GS-Unnamed_32
Genes (14): RUMY3 FEN1 BIRC5 BRINP3 TRMU ADORA1 NR4A3 RUMY4 SPAG5 RUMY2 PTPRG NMU PCDH19 FAABTP

Column: 12935_2022_2542_MOESM8_ESM.xlsx-unique_genes_MCF7_2DG_vs_CTR-TAC
Genes (7): CADPS2 CHRM1 MAN2A2 ARRDC4 TGFBI GPR37L1 NRXN3

Column: 12935_2022_2542_MOESM8_ESM.xlsx-unique_genes_MCF7_2DG_vs_CTR-Unnamed_9
Genes (5): GALNT14 HBA1 SLC26A2 DYRK4 CCDC88A

Column: 12935_2022_2542_MOESM8_ESM.xlsx-unique_genes_MCF7_2DG_vs_CTR-SAM
Genes (6): PRODH TGFBI CADPS2 ARRDC4 EPB41L4A NRXN3

Column: 12935_2022_2542_MOESM8_ESM.xlsx-unique_genes_MCF7_MET_vs_CTR-TAC
Genes (69): RBMS2 BNIPL ENTPD1 EPAS1 CLEC7A AGO4 BTN2A2 GRIP1 IRF2BP2 ELF5 UGT2B15 NOVA1 PLXDC1 NOA1 ATP2B4 FOXN3 ZMAT3 SELENOP CD44 PLD1 BTN3A2 PCMTD1 FBXL2 SLC35D2 PGM5 SLC49A4 GPR137B DSC2 ZNF217 SESN1 LMBRD1 CCNG1 MBNL2 TPP1 LAMC1 CAPN2 SLC12A6 SBF2 CEACAM6 PTK2 DBP SLC6A16 KLHL24 PPFIBP2 GSN CAMLG TMPRSS2 SAMD4A OPTN TMC4 BDKRB2 VAT1 S100A14 ASIC1 HNMT ZFAND3 ANXA9 NTN4 DRAM2 CHST11 OGA TSPAN31 RAB29 PDE9A S100P RFX3 UCP2 MR1 ST6GALNAC6

Column: 12935_2022_2542_MOESM8_ESM.xlsx-unique_genes_MCF7_MET_vs_CTR-Unnamed_8
Genes (82): LANCL2 MPDU1 GINS1 DDX56 EXO1 RRM2 TIMELESS CCNF NCAM2 FANCA COQ2 TK1 NCAPG2 NCAPG E2F7 GINS2 CDC45 POLE4 DDX39A RNASEH2A PRKAR1B OLFM1 TOE1 DSN1 TOMM40 CEP15 GTSE1 BUB1 POLR1G CDC25A CNIH2 CDCA8 SRM CCL2 RAB31 THBS1 SLC25A25 NDUFA6 LMNB1 ARHGEF39 CDCA3 KIF2C E2F8 KIF4A MKI67 ELOVL4 RNFT2 RBM14 DDIAS CDC6 NR5A2 POLE2 ZWINT LRRN1 EFEMP1 STC1 CCNE2 NR4A1 UHRF1 SPC25 GINS3 POGLUT2 HBA2 SGK3 ESCO2 CENPI FANCD2 NCOA5 BORCS7 TFF1 DOCK10 PMP22 GUCY1A2 FNTB POLR2E PUS7L AADAT FAM111B NDC80 REEP1 TCF19 USP5
